Gene lists read by software from the paper's tables and supplementary files (Rummagene). Names were converted to human gene symbols, whatever the organism studied; row order is not kept.

Genes (33): IL1B MAPK8 IL2 NR3C1 JAK3 NFKBIA IL10 VEGFA PPARA MMP3 CHUK IL1A IL4 TP53 MAPK11 STAT1 CCL2 CXCL8 RELA JAK1 CXCL10 TYK2 CD40LG SYK IKBKB JUN ITGB3 IL6 MAPK14 MMP2 PTK2 MAPK1 TNF
Column: nutrients-15-04294.nxml--Gene_Symbol
Caption: achieved using Biovia Discovery Studio 2021 software, and the docking results are presented in **Table 4**  Best protein–ligand complexes and their binding energiesMAPK14MAPK1RELATNFMAPK8IL6IL1BCHUKIKBKBNFKBIA

Genes (10): NFKBIA MAPK1 IL6 MAPK14 IL1B IKBKB TNF CHUK RELA MAPK8
Column: nutrients-15-04294.nxml--Receptor

Paper: PMC10574426
